Paper: PMC11493967
Gene lists read by software from the paper's tables and supplementary files (Rummagene). Names were converted to human gene symbols, whatever the organism studied; row order is not kept.

Column: 41598_2024_Article_75052.nxml-Table_1-Genes
Genes (6): CD8A CRTAM GAPDH GBP2 VAMP5 WARS1

Column: 41598_2024_75052_MOESM2_ESM.csv--Unnamed_0; 41598_2024_75052_MOESM2_ESM.csv--GENE
Genes (205): ADA ADA2 AIF1 AIM2 AKNA ALOX5AP AOAH APBB1IP APOBEC3G APOL3 ARHGAP25 ARHGAP45 ARHGAP9 ARHGDIB ARL4C ARPC1B ARPC5 BCL2A1 BIN2 BTN2A2 BTN3A1 BTN3A2 BTN3A3 C1QA C1QB C1QC C1orf162 C3AR1 CALHM6 CAP1 CARD16 CASP1 CASP4 CCL5 CCR5 CD14 CD1D CD2 CD247 CD274 CD300A CD300LF CD37 CD47 CD48 CD53 CD86 CD8A CDC25B CLEC4A CLEC7A CMTM3 CORO1A CRLF3 CRTAM CSF1R CSF2RB CTSS CXCL16 CXCR4 CYBB CYBC1 CYRIB CYTH1 CYTH4 CYTIP DDX39A DNMT1 DOCK2 ENTPD1 EOMES EVL EZH2 FCER1G FCGR1A FCGR2A FGD2 FNBP1 FPR3 GBP2 GBP5 GIMAP1 GIMAP4 GIMAP5 GIMAP6 GMFG GPR18 GZMA HCK HCLS1 HCST IER5 IFI30 IL10RA IL10RB IL15RA IL18BP IL2RB IL2RG IL4R INPP5D IRF1 IRF8 ISG20 ITGB2 JAK3 JAML KDM2B LAPTM5 LAT2 LCP1 LCP2 LGALS9 LPXN LRRC8C LST1 LY86 LY96 LYN LYSMD2 MACROH2A1 MAFB MFNG MLKL MPEG1 MS4A6A MTHFD2 MYO1F NAGK NCF1 NCF2 NCF4 NECAP2 NFATC2 NFKBIE NLRC5 NOD2 P2RX7 P2RY8 PARP12 PARVG PIK3CD PIK3CG PIK3R2 PIK3R5 PLEKHO1 PLEKHO2 PPP1R18 PREX1 PRF1 PRKCB PRKCH PSMB10 PSMB8 PSMB9 PSME1 PSME2 PSTPIP1 PTPN6 PTPRE PTTG1 PYCARD RAB31 RAC2 RAP2B RASSF2 RASSF5 RCC2 RCSD1 RFX5 RGS10 RIN3 RNASE6 RNASET2 SAMHD1 SASH3 SH2B3 SLA SLAMF8 SLC15A3 SMAP2 SRGN STAMBPL1 STAT4 STK10 TAP1 TCIRG1 THEMIS2 TIPE2 TLR8 TNFAIP3 TNFRSF1B TNFSF13B TPM3 TRAF3 TRANK1 TYMP TYROBP UBE2L6 VAMP5 VASH1 VAV1 VOPP1 WARS1 ZNFX1
